Paper: PMC11649567 (part 5 of 5)
Source: Rummagene, which extracts columns of genes from supplementary tables. Genes are given as human symbols even where the study used another organism, and not in the table's order.

Column: 41380_2024_2719_MOESM7_ESM.xlsx-Human-Monkey-Overlap-human_symbol
Genes (338): ACACB, ACKR1, ACOT13, ADGRG1, ADO, AGBL4, AGTRAP, AHNAK, AKAP8, ANKRD55, ANLN, ANXA11, AP2B1, ARFGAP1, ARPP19, ARSJ, ASCL1, ASIC3, ASTE1, ATP13A2, ATP1A3, ATP8B2, BBS10, BBS2, BCHE, BCL2, BCL9, BEND6, BET1, BLOC1S3, BRD4, BRF1, BRPF1, BSN, C1D, C1S, CA14, CA2, CABIN1, CABLES1, CAMK2N2, CAPN5, CASKIN2, CBX7, CCDC160, CD151, CDH4, CDKN1B, CELSR3, CHN2, CHST2, CLIP1, CLK1, CLMP, CNTN6, CNTNAP4, COL23A1, COL4A2, COMMD10, COMMD8, COPS7A, CPNE5, CPSF7, CRH, CRTC1, CSGALNACT1, CTTNBP2, CYGB, DCTN6, DDR1, DEAF1, DNAJB1, DPH3, DPP7, DPYS, DRG1, DUSP14, DUSP5, DUSP9, DYNLL1, DYSF, ECE1, ECHDC3, ECT2, EDC4, EIF2AK3, EMP3, ENPP2, ERBB2, ERRFI1, ESRRG, EYA4, F3, FADS2, FAM53C, FHL1, FHL3, FMNL3, FNBP4, FREM1, FRMPD2, FURIN, FYN, GADD45A, GET4, GFM1, GIN1, GIT1, GLCE, GMNN, GMPR, GNB3, GNPAT, GPAT3, GPATCH8, GPR85, GPRIN1, GRIK5, GRM8, GTF2IRD1, GYG1, HAMP, HAPLN1, HCRTR2, HIPK3, HLX, HNRNPUL1, HS3ST5, HTR5A, ICAM5, IFFO2, IFT81, IGDCC4, IGF2R, IGSF9B, IL4R, JARID2, JKAMP, JPH4, JUND, KCTD13, KCTD2, KCTD6, KDM4B, KIRREL3, KLHL20, KLKB1, LACTB2, LARP1, LDAH, LEMD2, LGI4, LIMK2, LIPA, LIPC, LTBR, LYAR, LYPD6, LYSMD2, LZIC, MAP1S, MAP3K3, MCF2, MDFIC, MED29, METTL4, MLXIPL, MOSPD2, MSN, MTRR, MVK, NARS2, NETO1, NEURL4, NEUROD2, NINL, NISCH, NOCT, NOL11, NOXA1, NPAS4, NPDC1, NPPC, NPY5R, NR3C1, NR4A2, NT5DC1, NUDT5, PABPC1, PACS1, PCK2, PDCD6IP, PDE12, PDE1C, PEX11A, PFDN4, PHC2, PHYHIP, PHYHIPL, PIGP, PIGS, PIGZ, PIP5K1B, PKN1, PLA2G15, PLCD3, PLCD4, PLD5, PLEKHO1, PLP1, PLTP, PLXNB2, POGZ, POLR2A, PPFIA3, PPM1K, PPM1M, PPP1R15A, PPP1R3F, PRDX3, PRIM1, PTGS2, PTP4A3, RAB2B, RAB34, RAD9A, RAPGEFL1, RASGRP3, RFT1, RHBDF2, RIN1, RNF13, RPA3, RSPH1, RSPO3, RUNDC3A, SAFB2, SAMHD1, SCAMP5, SCRN3, SEC16A, SEMA4B, SERPINE1, SGSM2, SH2D3C, SH3TC1, SIN3B, SIRAL1, SLAIN1, SLAMF8, SLC13A5, SLC16A1, SLC22A5, SLC25A22, SLC26A11, SLC2A4RG, SLC6A6, SLC9A1, SLC9A5, SMG6, SNIP1, SNX16, SPARCL1, SPCS3, SPOCK3, SPRYD3, SRP68, SRRM2, SSH2, ST18, ST3GAL6, STAMBP, STARD13, STIM1, STXBP2, SUFU, SUPT5H, TAF12, TAF1B, TATDN2, TBC1D2B, TCF12, TDRD7, TEF, TESK1, TFE3, THAP2, THRA, TIPARP, TMEM126A, TMEM126B, TMEM17, TMEM204, TMEM218, TMEM229A, TMEM59L, TMEM60, TMEM63C, TMEM64, TMEM80, TMEM98, TMLHE, TOP1MT, TOX4, TRADD, TRIB2, TRIM21, TRIM59, TRIM9, TSC2, TSPYL2, TUBA8, TUFT1, UBE2D1, UFM1, UGT8, ULK1, USP2, USP20, VANGL2, VASN, VCF2, VIP, VPS37B, WBP2, WDR59, WFIKKN1, WTAP, ZDHHC17, ZDHHC20, ZFPM1, ZFYVE28, ZNF385D, ZNF415, ZNF655, ZNF684, ZNF804A, ZYX

Column: 41380_2024_2719_MOESM7_ESM.xlsx-Rodent-Monkey-Overlap-human_symbol
Genes (71): AGBL4, AGRN, AP3B2, ARHGEF1, ASNSD1, ATL1, CAMK2A, CCHCR1, CHD3, CHSY3, CPOX, CRTC1, DCUN1D4, DLGAP3, DNM2, DPY19L4, EMID1, EPS15, FBF1, FGFR1OP2, FRMD5, GNAI1, HCRTR2, HLX, HSD17B12, HSPA8, JARID2, KCNH2, KCNMB2, KIF21A, LGALS3BP, LGI4, MRPL39, MYO18A, NEBL, NPPC, NR2F1, NXPH3, OLFM2, OMA1, P4HA1, PCCA, PDIA6, PDS5A, PHF5A, PMS1, PNPLA8, PPID, RANBP2, RASGEF1C, RNF111, RXFP1, SFPQ, SH2D3C, SLF2, SPEG, SSH2, STARD13, SYT14, TCEA1, TMEM229A, TMEM63B, TMEM80, TMEM8B, TP53RK, TRIM32, TRMT11, WDR59, YIPF4, ZC3H10, ZNF512B
